Paper: PMC5579186
Source: Rummagene, which extracts columns of genes from supplementary tables. Genes are given as human symbols even where the study used another organism, and not in the table's order.

Column: 41598_2017_10547_MOESM2_ESM.xls-Supplementary_Table_S6-ceRNA1
Caption: of genes with similar functions. In total, 131 common modules were identified (Supplementary Table **S6**)  Supplementary Table S6
Genes (35): LAMA3, IRAK4, CTSS, CCNA1, IRF9, ITPR1, COX7B, E2F2, TNF, SOS1, COX8C, WEE1, SMAD7, PIK3CA, TCF7L1, SOCS5, BMPR2, CPA3, TNFSF10, FZD6, ATP1B3, ZFYVE9, MCM3, LEFTY1, ACVR1, LIF, CUL1, HSPA6, SOCS3, CTSA, BMP6, PSMB2, HSPA8, MAP3K14, RBL1

Column: 41598_2017_10547_MOESM2_ESM.xls-Supplementary_Table_S6-ceRNA2
Caption: of genes with similar functions. In total, 131 common modules were identified (Supplementary Table **S6**)  Supplementary Table S6
Genes (38): BMPR2, LAMA3, PPP2R1B, TNF, SOCS5, PIK3CA, SMAD7, HSPA8, LEFTY1, MAP3K14, E2F2, FZD6, IRAK4, PSMB2, CTSS, IL6ST, COX8C, MCM3, TGFBR2, BMP6, RBL1, IRF9, CTSA, STAG1, CCNA1, ZFYVE9, ITPR1, SOCS3, TNFSF10, CPA3, COX7B, TCF7L1, HSPA6, ATP1B3, WEE1, LIF, SOS1, CUL1
